Paper: PMC7691534 (part 2 of 2)
Gene lists read by software from the paper's tables and supplementary files (Rummagene). Names were converted to human gene symbols, whatever the organism studied; row order is not kept.

Column: Data_Sheet_1.xlsx-S_Table_7-Description
Caption: and all supporting information (including functional and clinical key terms) as detailed in the **Supplementary Material**  Click here for additional data file
Genes (311): ABCC1 ABCG2 ABL1 ABO ADA AFF1 AKT1 ALK ANPEP ANXA5 APC AR ASRGL1 ASXL1 ATM AVP BAD BAX BBC3 BCL2 BCL2L1 BCL2L11 BCL6 BCR BID BIRC3 BLNK BRAF BRCA1 BTK CALR CASP1 CASP3 CASP8 CASP9 CBFB CBL CCL2 CCL5 CCNB1 CCND1 CCND2 CCND3 CCR7 CD14 CD177 CD19 CD2 CD200 CD22 CD24 CD27 CD33 CD34 CD36 CD38 CD4 CD40 CD40LG CD44 CD5 CD52 CD58 CD68 CD69 CD7 CD80 CD83 CD86 CD9 CDH1 CDK2 CDK4 CDK6 CDKN1B CDKN2A CDKN2B CEBPA CEBPZ CFLAR CISH CNTF CPM CR1 CR2 CREB1 CREBBP CRP CSF1R CSF2 CSF3 CSF3R CTLA4 CTNNB1 CXCL12 CXCL8 CYCS CYLD CYP3A4 DCK DHFR DNASE1 DNMT1 DNMT3A E2F1 EGF EGFR EGR1 EIF4EBP1 ELANE ELN EP300 EPHA8 EPHB2 EPO EPOR ERBB2 ERG ETV6 EZH2 FADD FAS FASLG FBXW7 FCER2 FCGR1A FCGR3A FGF2 FGFR1 FGFR4 FLT1 FLT3 FLT3LG FOS FUT4 GATA1 GATA2 GFER GLI2 GZMB H2AX HDAC1 HGF HLA-A HLA-B HLA-C HLA-DRB1 HOXA9 HPGDS HPRT1 ICAM1 IDH1 IDH2 IFNG IGF1 IGH IKZF1 IL10 IL11 IL13 IL15 IL1A IL1B IL2 IL2RG IL3 IL4 IL5 IL6 IL7 IL7R INSR IRF1 ITGB3 JAG1 JAK1 JAK2 JAK3 JUN KDR KIT KITLG KLRK1 KMT2A KRAS KRT20 LCK LEF1 LEP LIF LIFR LMNA LMO2 LYN LYZ MAP2K1 MAPK1 MAPK14 MAPK3 MAPK8 MAPK9 MCL1 MDM2 MECOM MEIS1 MET MLLT1 MLLT10 MLLT3 MME MMP2 MMP9 MPL MPO MS4A1 MTOR MYB MYC MYCN MYH11 NCAM1 NCOR1 NCOR2 NES NF1 NFKB1 NOTCH1 NPM1 NR3C1 NR3C2 NR4A1 NRAS NRP1 NT5C2 NTRK1 NUP214 NUP98 OSM PARP1 PAX5 PBX1 PCNA PDGFRA PDGFRB PGR PI3 PML PPARA PRAM1 PRL PROM1 PRTN3 PTEN PTGS2 PTK2B PTPN11 PTPN6 PTPRC RAF1 RARA RB1 REL RET RPS19 RUNX1 RUNX1T1 RUNX2 SDC1 SELL SERPINA1 SET SETD2 SF3B1 SOCS1 SOD1 SPN SRC STAT1 STAT3 STAT5A STAT5B STS SUMO1 TAL1 TBP TCF3 TERT TET2 TFRC TGFB1 TGM2 THBS1 THPO THY1 TIMP1 TIRAP TLR4 TNF TNFRSF10B TNFRSF8 TNFSF13B TP53 TYMS USP9X VCAM1 VEGFA VIM WT1 XIAP ZAP70 ZC3HAV1

Column: Data_Sheet_1.xlsx-S_Table_8-Description
Caption: and all supporting information (including functional and clinical key terms) as detailed in the **Supplementary Material**  Click here for additional data file
Genes (305): ABCB1 ABL1 ACE ACVRL1 ADA AICDA AKT1 ALK ANPEP ANXA5 APC AR ARHGAP24 ATM B2M B3GAT1 BAK1 BAX BBC3 BCL10 BCL2 BCL2L1 BCL2L11 BCL6 BCR BID BIRC2 BIRC3 BIRC5 BLNK BRAF BRCA1 BTK C3 CADM1 CARD11 CASP1 CASP3 CASP8 CASP9 CAT CBL CCL17 CCL2 CCL21 CCL5 CCNB1 CCND1 CCND2 CCND3 CCR5 CCR7 CD177 CD19 CD2 CD200 CD22 CD24 CD27 CD274 CD276 CD34 CD38 CD4 CD40 CD44 CD5 CD52 CD53 CD55 CD58 CD59 CD68 CD69 CD7 CD74 CD79A CD79B CD80 CD81 CD83 CD86 CD8A CD9 CD99 CDH1 CDK2 CDK4 CDK6 CDKN1A CDKN1B CDKN2A CDKN2B CEACAM5 CFLAR CR2 CREB1 CREBBP CRP CSF1 CSF2 CSF3 CTLA4 CTNNB1 CTSB CXCL10 CXCL12 CXCL13 CXCL8 CXCR3 CXCR4 CXCR5 CYCS CYLD DES DHFR DNER DPP4 E2F1 EGF EIF4EBP1 ENO2 EP300 EPHA3 EPHB2 EPO ERBB2 ERVW-1 ETV6 EZH2 F2 F3 FADD FAS FCGR1A FCGR3A FGF2 FGFR1 FLT3 FN1 FOS FOXP1 FOXP3 GAPDH GZMB H2AX HDAC1 HGF HLA-A HLA-DRB1 HPRT1 HRAS ICAM1 IFNG IGF1 IGH IGK IKBKG IL10 IL13 IL15 IL17A IL18 IL1A IL1B IL2 IL2RA IL2RG IL3 IL4 IL5 IL6 IL7 IL9 INS INSR IRF1 IRF4 ITGA2B JAG1 JAK1 JAK2 JAK3 JUN KDR KIT KITLG KLRK1 LCK LEP LMNA LMO2 LTA MAF MALT1 MAPK1 MAPK8 MCL1 MDM2 MET MIB1 MLH1 MME MMP2 MMP9 MPO MS4A1 MT2A MTOR MUC1 MYB MYC MYCN MYD88 NCAM1 NFKB1 NFKBIA NGFR NME1 NOL3 NOS2 NOTCH1 NPM1 NR3C1 NR4A1 NRAS NRP1 PARP1 PAX5 PCNA PCYT1A PDCD1 PDCD1LG2 PDGFRB PGR PI3 PIK3CA PMAIP1 POU2F2 PRDM1 PRDX2 PRL PSMB9 PTEN PTGS2 PTK2B PTPN11 PTPN6 RAF1 RAG1 RB1 REL RELA RET RHOH ROS1 RPS19 RUNX1 RUNX2 SDC1 SELL SELPLG SERPINA1 SETD2 SH2D1A SOCS1 SOD1 SOD2 SPN STAT1 STAT3 STAT6 TCF3 TERT TFRC TGFB1 THBS1 TIA1 TIMP1 TKT TLR4 TLR9 TNF TNFAIP3 TNFRSF10B TNFRSF13B TNFRSF1B TNFRSF8 TNFRSF9 TNFSF10 TNFSF13B TNFSF8 TP53 TP63 TRAF1 TRAF6 UCHL1 USP9X VCAM1 VEGFA VIM WT1 XIAP XRCC1 ZAP70

Column: Data_Sheet_1.xlsx-S_Table_12-Gene_A
Caption: and all supporting information (including functional and clinical key terms) as detailed in the **Supplementary Material**  Click here for additional data file
Genes (5): A2M ACTG2 ACVR1 ACVRL1 ALK

Column: Data_Sheet_1.xlsx-S_Table_12-Gene_B
Caption: and all supporting information (including functional and clinical key terms) as detailed in the **Supplementary Material**  Click here for additional data file
Genes (144): ALK ATIC ATP6V1B1 BCL11A BEND5 BIRC6 BMP10 BMP2 BRAF CAD CAMKMT CARS1 CCDC61 CCDC88A CD4 CD8A CDC42EP2 CDK5R1 CEBPZ CENPF CEP68 CLIP1 CLTC CLTCL1 CMTR1 COIL COL25A1 CTSA DAP DCTN1 DDX6 DES DHFR ECD EEF1G EGFR EIF2AK3 ELK4 EML1 EML4 ERBB2 ETV6 FAS FBXO36 FMNL2 FN1 FSHR GBA3 GCC2 GDF11 GFPT1 GRB2 GSTK1 GTF2IRD1 GTF3C2 HIF1A HIP1 HOOK1 IARS1 IGF2BP2 IGFBP5 IKBKG INTU IRS1 JUN KANK2 KIF5B KLC1 KMT2A KRAS KTN1 LMNA LMO7 LTK MAPRE3 MCOLN1 MDK MEMO1 MET MLPH MSN MYCN MYH9 NBAS NCKAP5 NEURL1 NPL NPM1 NR0B2 NTRK1 NUCLEOLIN PHACTR1 PICALM PIK3CA PLEKHA7 PPFIBP1 PPM1G PPP1CB PPP1R21 PPP4R3B PRKAR1A PRKAR1B PRKAR2A PTN PTPN3 QTRT1 RANBP2 RET RHOJ RNF213 ROS1 RRBP1 SDHA SEC31A SHC1 SMC5 SMG6 SOCS5 SP1 SP8 SPDYA SPECC1L SPTBN1 SQSTM1 STAT3 STAT5A STRN SYN3 TFG THBS1 TIMP3 TNFRSF8 TOGARAM2 TPM1 TPM3 TPM4 TPR TRAF1 TSPYL2 VCL VIT VKORC1L1 XRCC1 ZEB2

Column: Data_Sheet_1.xlsx-S_Table_13-Unnamed_0
Caption: and all supporting information (including functional and clinical key terms) as detailed in the **Supplementary Material**  Click here for additional data file
Genes (1382): A2M AARSD1 ABCA13 ABCB1 ABCC6 ABI1 ABL1 ABL2 ABR ACACA ACD ACER1 ACKR3 ACSF3 ACSL3 ACSL5 ACSL6 ACTA2 ACTB ACTG2 ACTN1 ACVR1 ACVR1B ACVRL1 ADA ADAM8 ADAMTS17 ADAMTS20 ADD1 ADD3 ADGRG1 ADGRG7 ADK ADRB2 AFAP1 AFDN AFF1 AFF3 AFF4 AFP AGA AGAP3 AGBL4 AGFG2 AGGF1 AGK AGR2 AGR3 AGTRAP AGXT AHCYL1 AHCYL2 AHI1 AHRR AIF1L AIG1 AKAP12 AKAP13 AKAP9 ALDH2 ALK ALYREF ANK3 ANKRD28 ANLN ANXA3 AP2B1 APEX1 APEX2 APH1A APIP APOL1 APP AQP1 ARHGAP15 ARHGAP20 ARHGAP26 ARHGAP32 ARHGEF2 ARHGEF7 ARMC10 ARMC12 ARMC3 ARNT ASCL2 ASCL5 ASPH ASPSCR1 ASTN2 ASXL1 ASXL2 ATAD5 ATE1 ATF1 ATF2 ATF3 ATF6B ATF7IP ATG7 ATIC ATM ATP1B1 ATP6V1B1 ATR ATXN2L AURKA AUTS2 AXL BACH2 BAG4 BAIAP2L1 BANP BAZ2A BBS9 BCAN BCAP29 BCAS1 BCAS3 BCAS4 BCL10 BCL11A BCL11B BCL2 BCL2L1 BCL2L14 BCL3 BCL6 BCL9 BCO1 BCOR BCORL1 BCR BCS1L BDNF BDP1 BEND2 BEND5 BICC1 BICD2 BIN2 BIRC2 BIRC3 BIRC5 BIRC6 BIRC7 BLM BMP2 BMP2K BPHL BPTF BRAF BRAP BRCA1 BRD1 BRD2 BRD3 BRD4 BRD8 BRD9 BRWD3 BTBD18 BTG1 BTNL2 CABIN1 CACNA1A CALB1 CALCR CAMK2A CAMKMT CAMTA1 CANT1 CAPRIN1 CARS1 CASP7 CASTOR2 CBFA2T2 CBFA2T3 CBFB CBL CBX1 CBX3 CCAR2 CCDC170 CCDC28A CCDC6 CCDC88A CCDC88C CCL21 CCNB1IP1 CCNB3 CCND1 CCND2 CCND3 CCR7 CD2 CD274 CD34 CD4 CD40LG CD53 CD63 CD74 CD8A CDC25A CDC42EP1 CDC6 CDK12 CDK13 CDK2 CDK20 CDK5RAP2 CDK6 CDKN2A CDX1 CDX2 CEBPA CEBPB CEBPD CEBPE CEBPZ CEL CENPF CENPV CEP170B CEP43 CEP68 CEP72 CEP85L CERT1 CFAP46 CFB CFTR CHCHD7 CHD6 CHD7 CHFR CHIC2 CHMP1A CHN1 CHST11 CHTOP CIAO1 CIC CIITA CIP2A CIT CLC CLDN18 CLDN7 CLEC16A CLIP1 CLIP2 CLK1 CLP1 CLTC CLTCL1 CLVS1 CMKLR1 CMTR1 CNBP CNOT2 CNTF CNTNAP2 CNTNAP3B CNTRL COBL COG5 COL1A1 COL1A2 COL21A1 COL2A1 COL6A3 COP1 COX6C CPB1 CPNE4 CPNE8 CPSF6 CR1 CRADD CRCT1 CREB1 CREB3 CREB3L1 CREB3L2 CREB3L3 CREB5 CREBBP CREM CRLF2 CRTC1 CRTC2 CRTC3 CRX CSF1 CSF1R CSF2RA CSRP3 CSTF3 CTBS CTF1 CTNNA3 CTNNB1 CTNNBL1 CTNND1 CUL1 CUX1 CXCR4 CXXC5 DAB2 DAB2IP DACH1 DACH2 DAPK3 DCAF5 DCN DCPS DCT DCTN1 DDIT3 DDR1 DDX10 DDX20 DDX3X DDX5 DEFB1 DEK DEPP1 DERL2 DES DEXI DGKI DHFR DIAPH1 DIP2C DLG1 DLGAP2 DMRT1 DNAJA1 DNAJB1 DNAJB6 DNAJC1 DNAJC15 DOP1B DOT1L DPM1 DPYD DRG2 DTD1 DTL DUSP22 DUX4 DVL2 DYNC2H1 DYRK2 E2F1 EBF1 EBP ECD ECE1 EDF1 EEF1G EEFSEC EFCAB6 EFNA5 EGF EGFR EGLN2 EGR1 EIF1 EIF2AK3 EIF3D EIF3E EIF4A1 EIF4A2 EIF4E3 EIF4EBP1 ELAVL3 ELF3 ELF4 ELF5 ELK3 ELK4 ELL ELMO1 ELN EMID1 EML1 EML4 EML5 EMP1 ENG ENPEP EP300 EP400 EPB41 EPC1 EPC2 EPHA6 EPHA8 EPO EPOR EPS15 ERBB2 ERBB3 ERBB4 ERC1 EREG ERF ERG ERLIN2 ESR1 ESRP1 ESRRB ESYT2 ETF1 ETS1 ETS2 ETV1 ETV3 ETV4 ETV5 ETV6 EVI5 EWSR1 EXT1 EYA2 EZH2 EZR FAM114A2 FAM131B FAM133B FARS2 FAS FAT1 FBLN1 FBXO36 FCGR2A FCGR2B FCGR2C FCGR3A FCHO2 FEN1 FEV FGF2 FGF3 FGFR1 FGFR1OP2 FGFR2 FGFR3 FGFR4 FGR FHIT FIP1L1 FKBP1A FKBP4 FKBP5 FLI1 FLII FLNA FLT1 FLT3 FN1 FNBP1 FNDC3B FOS FOSB FOSL1 FOSL2 FOXO1 FOXO3 FOXO4 FOXP1 FRG1 FRK FRS2 FRYL FSIP1 FUS FXR1 FYN GAB1 GAB2 GAD1 GAL GAPDH GAS7 GATA1 GATA2 GATA4 GATA5 GBA3 GCC2 GEM GFM1 GFPT1 GHR GHRH GIT2 GLB1 GLI1 GLI2 GLIS2 GLRX5 GMPR GNAI1 GNE GOLGA6A GOLGB1 GOPC GOSR1 GOT1 GPA33 GPER1 GPR34 GREB1 GRID1 GRIN2A GRIP1 GRIPAP1 GSX2 GTF2I GTF2IRD1 GTF3A GTF3C2 GUSB GYG1 H1-1 H1-5 H2AX H2AZ1 HAS2 HBD HBS1L HCLS1 HDAC1 HDGF HEATR5B HERC1 HERC2 HERPUD1 HEY1 HHAT HHEX HIP1 HIPK1 HIPK2 HLF HMGA1 HMGA2 HMGB3 HNF1A HNF4A HNRNPA2B1 HNRNPH1 HOOK1 HOXA10 HOXA11 HOXA13 HOXA7 HOXA9 HOXB3 HOXB4 HOXB8 HOXB9 HOXC13 HOXD11 HOXD13 HS3ST5 HSD11B2 HSP90AA1 HSPA8 HSPBAP1 HTATIP2 HTN3 ICAM1 ID4 IGF1R IGF2BP2 IGF2BP3 IGF2R IGFBP5 IGH IGK IGL IKBKG IKZF1 IKZF2 IL2 IL21R IL22 IL22RA2 IL2RB IL3 IL31RA IL4I1 IL4R INA INHBE INO80D INPP5D INSR IRAG2 IRF2BP2 IRF4 ITK JADE2 JAK1 JAK2 JAK3 JAKMIP1 JAZF1 JCAD JUN JUP KALRN KANK1 KANK2 KANSL1 KAT6A KAT6B KCNH7 KCNJ6 KCNMA1 KCTD1 KDELR2 KDM2A KDM5A KDM7A KDR KHDRBS1 KHSRP KIAA0586 KIAA1549 KIAA1549L KIDINS220 KIF2C KIF3B KIF5B KIT KITLG KLC1 KLF1 KLF15 KLF17 KLF2 KLF5 KLHL29 KLHL7 KLK10 KLK2 KLRD1 KMT2A KMT2C KMT2D KNL1 KRT14 KRT20 KRT7 KTN1 LACTB2 LAIR1 LAP3 LASP1 LBR LCK LCP1 LDB1 LDLR LDLRAD4 LEF1 LEP LEUTX LGR5 LHFPL6 LHX1 LIFR LILRB1 LIM2 LIMA1 LMNA LMO1 LMO2 LMO7 LOXL1 LPAR4 LPP LPXN LRIG3 LRP6 LRRC37B LRRFIP1 LTBP1 LTBP3 LTK LUC7L3 LUM LY96 LYL1 LYN MACROD1 MAD1L1 MAF MAFB MAL MALT1 MAML1 MAML2 MAML3 MAMLD1 MAN1A1 MAP3K5 MAP3K8 MAP4 MAP4K3 MAPK13 MAPK3 MAPK9 MAPRE3 MBL2 MBNL1 MBP MBTD1 MCAT MCOLN1 ME2 MEAF6 MECOM MED12 MED13 MEF2D MEMO1 MEN1 MGAT1 MGST3 MIB1 MID2 MIGA1 MINDY4 MIPEP MITF MKRN1 MKRN2 MKX MLF1 MLLT1 MLLT10 MLLT11 MLLT3 MLLT6 MLPH MMP11 MMP20 MN1 MNX1 MORC3 MPG MPL MPRIP MRPL19 MRTFA MRTFB MSH6 MSI2 MSN MST1R MT-ND2 MT-ND4 MT1F MTFR2 MTHFD1L MTOR MUC1 MUC5AC MUTYH MX1 MXD1 MYB MYBL1 MYC MYCN MYH1 MYH11 MYH15 MYH9 MYO15A MYO18A MYO1D MYO1F NAB2 NABP1 NACC2 NAP1L1 NAPG NBAS NBEA NBR1 NCALD NCKAP5 NCOA1 NCOA2 NCOA3 NCOR1 NCOR2 NDC1 NDFIP1 NDRG1 NEBL NES NETO1 NF1 NF2 NFASC NFATC1 NFATC2 NFE2 NFE2L2 NFIA NFIB NFIC NFKB2 NFYA NGF NGFR NIN NIPBL NKAIN2 NLE1 NLK NME2 NMUR1 NOL4 NOL4L NOM1 NONO NOP2 NOTCH1 NOTCH2 NOTCH3 NPL NPM1 NR2C2 NR3C1 NR4A3 NR5A1 NRF1 NRG1 NRG3 NRL NSD1 NSD2 NSD3 NSL1 NSMCE2 NTF3 NTF4 NTM NTRK1 NTRK2 NTRK3 NUBP1 NUMA1 NUP107 NUP214 NUP98 NUS1 NUTM1 NUTM2A NUTM2B NUTM2E ODF1 OFD1 OGA OGDH OLR1 OMD OPA1 OPHN1 OPTN OR51E2 OSBPL1A OSBPL9 OSCAR P2RY8 PABPC1 PACSIN2 PAFAH1B1 PAG1 PAICS PAN3 PAPPA PAPPA2 PAPSS1 PARP8 PATZ1 PAX3 PAX5 PAX7 PAX8 PBRM1 PBX1 PBX2 PBX3 PCBP2 PCGF2 PCM1 PCSK7 PDC PDCD1LG2 PDCD6 PDE4DIP PDGFB PDGFD PDGFRA PDGFRB PDHX PDLIM7 PDSS2 PER1 PEX7 PHB2 PHF1 PHF23 PHGDH PICALM PIM1 PKD1 PLAG1 PLAGL1 PLAT PLEKHA5 PLEKHA7 PLEKHG1 PLIN3 PLPP1 PLPP3 PLPP4 PLTP PLXNB1 PMEL PMEPA1 PML PNPO POLH POM121 POM121C POR POU2F1 POU5F1 PPARA PPARG PPFIBP1 PPFIBP2 PPHLN1 PPIA PPL PPM1G PPP1CB PPP1R12A PPP1R21 PPP4R3B PPP6R3 PPT2 PRAM1 PRCC PRDM16 PRDX4 PRKACA PRKAR1A PRKAR2A PRKAR2B PRKCA PRKG2 PRKN PRL PRMT2 PRPF38A PRPF6 PRR12 PRRC2B PRRX2 PSIP1 PSMD2 PTCH1 PTEN PTGDR PTK2 PTPA PTPN11 PTPN12 PTPN3 PTPRD PTPRG PTPRO PTPRR PUM1 QKI RAB2A RAB40B RAB5A RABEP1 RABGAP1L RAC1 RAD18 RAD51B RAF1 RAG1 RAG2 RALGAPA1 RALGDS RANBP2 RAP1GDS1 RARA RARB RARG RB1 RBFOX1 RBL1 RBM10 RBM15 RBM6 RCC1 RCOR1 RCSD1 REL RELA REPS1 REPS2 RET RFC4 RFTN1 RFX3 RGL4 RHBDD3 RHO RHOA RHOH RHOT1 RHOXF2 RIC1 RILPL1 RIMS1 RNASET2 RNF135 RNF169 RNF213 RNF6 RNPC3 ROR1 ROS1 RPAP3 RPL22 RPN1 RPS18 RPS6KA5 RRAGB RRBP1 RREB1 RRM1 RRM2 RSBN1 RSL1D1 RSPO2 RUNDC3A RUNX1 RUNX1T1 RUNX2 RYBP S100A10 SALL2 SARNP SART3 SC5D SCAF11 SCARB2 SCN7A SCYL3 SDC4 SDHA SEC16A SEC31A SEMA4B SEMA6D SENP1 SERPINB5 SERPINE1 SERPINF1 SERPINF2 SET SETBP1 SETD5 SF3B4 SFMBT1 SFPQ SGPL1 SH2D1A SH3D19 SH3GL1 SHB SHTN1 SIN3A SKA3 SKI SKIL SLC12A9 SLC1A2 SLC20A1 SLC24A2 SLC26A11 SLC34A2 SLC45A3 SLC4A1 SLC5A11 SLC7A3 SLC9A9 SLC9B2 SLCO1B3 SLMAP SMAD3 SMAP1 SMARCA2 SMARCA5 SMARCB1 SMARCC2 SMC5 SNRNP70 SNRPE SNURF SNX29 SOAT1 SOCS5 SOD1 SORBS2 SORT1 SOX5 SOX6 SOX9 SP3 SPAG9 SPARC SPDYA SPECC1 SPECC1L SPI1 SPIB SPTBN1 SQLE SQSTM1 SREBF1 SRF SRI SRSF1 SRSF3 SS18 SS18L1 SSBP1 SSBP2 SST SSX1 SSX2 SSX4 SSX7 ST6GAL1 STAB1 STAG2 STARD9 STAT3 STAT5A STAT5B STAT6 STIL STIP1 STK3 STRN STRN3 STX17 STYK1 SUGP2 SULT4A1 SUMO1 SUPT3H SUZ12 SV2B SYK SYN3 SYNE1 SYNE2 SYT1 TACC1 TACC2 TACC3 TAF1 TAF15 TAF1C TAF3 TAFA3 TAL1 TAL2 TAOK1 TARDBP TAT TAX1BP1 TBC1D16 TBL1XR1 TBX15 TBX5 TCEA1 TCF12 TCF3 TCF4 TCL1A TEAD1 TEAD4 TEC TERF2 TET1 TF TFCP2 TFE3 TFEB TFG TFPT TFRC TGFBI TGFBR1 TGFBR3 THADA THBS1 THRAP3 TIMP1 TIMP3 TLE4 TLX1 TLX3 TM7SF2 TMEM106B TMEM156 TMEM178B TMIGD1 TMPRSS2 TMPRSS3 TMPRSS4 TMPRSS6 TNFRSF17 TNIP1 TNIP2 TNKS2 TNS3 TOGARAM2 TOP1 TOP2A TOX TP53 TP53BP1 TP63 TPD52L1 TPM1 TPM3 TPM4 TPR TPRG1 TRA TRADD TRAF1 TRAF2 TRAF3 TRAM1 TRAP1 TRAPPC5 TRB TRD TRIM11 TRIM24 TRIM33 TRIM4 TRIM63 TRIOBP TRIP11 TRIP13 TRMT1 TRPS1 TRPV2 TSFM TSPAN3 TSPO TTC28 TTC3 TTL TUBGCP3 TWSG1 TXLNA TXN TXN2 TYK2 UBE2I UBE2R2 UBE3A UBL7 UBR5 UBTF UQCRH USF1 USF2 USF3 USP10 USP16 USP20 USP25 USP42 USP6 USP9X UTP25 UXS1 UXT VAV1 VCL VCPIP1 VDR VEZF1 VGLL2 VHL VKORC1L1 VMP1 VPS18 VRK1 WARS1 WASF2 WDR48 WDR7 WDR70 WIF1 WNK2 WT1 WWOX WWTR1 XBP1 XIAP XKR3 XPO1 XRCC4 YAP1 YTHDF3 YWHAE YY1 ZBTB16 ZBTB8A ZC3H7A ZC3H7B ZC3HAV1 ZCCHC7 ZCCHC8 ZDHHC21 ZEB2 ZFAND5 ZFAT ZFP36 ZFP36L2 ZFPM1 ZFPM2 ZFTRAF1 ZFYVE19 ZKSCAN1 ZKSCAN7 ZMIZ1 ZMYM2 ZMYND10 ZMYND11 ZMYND8 ZNF207 ZNF274 ZNF343 ZNF346 ZNF362 ZNF384 ZNF385A ZNF436 ZNF532 ZNF577 ZNF618 ZNF687 ZP3 ZSCAN30

Column: Data_Sheet_1.xlsx-S_Table_13-TOP_20
Caption: and all supporting information (including functional and clinical key terms) as detailed in the **Supplementary Material**  Click here for additional data file
Genes (20): ALK BRAF ERG ESR1 ETV6 EWSR1 FGFR1 FGFR2 HMGA2 IGH JAK2 KMT2A MYB NTRK1 NUP98 PAX5 PDGFRB RARA ROS1 RUNX1
